Paper: PMC11744895 (part 3 of 5)
Source: Rummagene, which extracts columns of genes from supplementary tables. Genes are given as human symbols even where the study used another organism, and not in the table's order.

Column: 13046_2025_3276_MOESM2_ESM.xlsx-GO-BP_lipid-Unnamed_57
Genes (265): A3GALT2, ABCA2, ABCB11, ABCD1, ABCD2, ABCD3, ABCD4, ABCG1, ABO, ACAA1, ACAA2, ACACB, ACAD10, ACAD11, ACADL, ACADM, ACADS, ACADVL, ACAT1, ACAT2, ACOT8, ACOX1, ACOX2, ACOX3, ACOXL, ACSM1, ADH4, ADH5, ADH7, ADIPOQ, ADIPOR1, ADIPOR2, AGK, AGT, AGTR1, AKT1, AKT2, ALDH3A2, ALOX12, ALOX12B, ALOX15, ALOX15B, ALOX5, AMACR, APOA1, APOA2, APOA4, APOA5, APOC1, APOD, APOE, APPL2, AUH, B3GALT1, B4GALNT1, B4GALNT2, BDH2, BPNT1, BPNT2, CERK, CERKL, CHRM5, CISH, CNR1, CPT1A, CPT1B, CPT1C, CPT2, CRAT, CROT, CYP1A1, CYP24A1, CYP2C8, CYP2E1, CYP3A4, CYP3A5, CYP3A7, CYP4A22, CYP4V2, DECR1, DECR2, DGAT2, DGKA, DGKB, DGKD, DGKE, DGKG, DGKH, DGKI, DGKK, DGKQ, DGKZ, ECH1, ECHDC1, ECHDC2, ECHS1, ECI1, ECI2, EFR3A, EFR3B, EHHADH, EPHX2, ETFA, ETFB, ETFBKMT, ETFDH, FA2H, FABP1, FABP3, FIG4, GBA1, GBA2, GBGT1, GCDH, GLT6D1, HACL1, HACL2, HADH, HADHA, HADHB, HAO1, HAO2, HSD17B10, HSD17B4, HYCC1, HYCC2, IMPA1, IMPA2, INPP1, INPP5A, INPP5B, INPP5D, INPP5E, INPP5F, INPP5J, INPP5K, INPPL1, IP6K1, IP6K2, IP6K3, IPMK, IRS1, IRS2, ITPKA, ITPKB, ITPKC, IVD, LAMTOR1, LCAT, LEP, LONP2, LPCAT3, MAPK14, MBOAT1, MBOAT2, MBOAT4, MBOAT7, MCAT, MECR, MFSD2A, MLYCD, MTM1, MTMR1, MTMR10, MTMR11, MTMR12, MTMR2, MTMR3, MTMR4, MTMR6, MTMR7, MTMR8, MTMR9, MTOR, NR4A3, OCRL, P3R3URF, PDK4, PECR, PEX13, PEX2, PEX7, PHYH, PI4K2A, PI4K2B, PI4KA, PI4KB, PIK3C2A, PIK3C2B, PIK3C2G, PIK3C3, PIK3CA, PIK3CB, PIK3CD, PIK3CG, PIK3R1, PIK3R2, PIK3R3, PIK3R6, PIKFYVE, PIP4K2A, PIP4K2B, PIP4K2C, PIP4P1, PIP4P2, PIP5K1A, PIP5K1B, PIP5K1C, PIP5KL1, PLA2G7, PLIN5, PLPP1, PLPP2, PLPP3, PLPP4, PLPP5, PLPP6, PLPPR1, PLPPR2, PLPPR3, PLPPR4, PLPPR5, PORCN, PPARA, PPARD, PPARG, PPARGC1A, PRKAA1, PRKAG2, PTEN, SACM1L, SCP2, SESN2, SGPP1, SGPP2, SIRT4, SLA2, SLC25A17, SLC27A2, SLC35C1, SMG1, SOAT1, SOAT2, SOCS1, SOCS2, SOCS3, SOCS4, SOCS5, SOCS6, SOCS7, SOX9, SPHK1, SPHK2, ST3GAL2, ST3GAL4, STARD4, SYNJ1, SYNJ2, TMEM150A, TPTE, TPTE2, TTC7A, TTC7B, TWIST1, TYSND1

Column: 13046_2025_3276_MOESM2_ESM.xlsx-GO-BP_lipid-Unnamed_58
Genes (12): A3GALT2, ABO, B3GALT1, B4GALNT1, B4GALNT2, GBA1, GBA2, GBGT1, GLT6D1, SLC35C1, ST3GAL2, ST3GAL4

Column: 13046_2025_3276_MOESM2_ESM.xlsx-GO-BP_lipid-Unnamed_59
Genes (13): ABCD1, ELOVL1, ELOVL2, ELOVL3, ELOVL4, ELOVL5, ELOVL6, ELOVL7, HACD1, HACD2, HACD3, HACD4, TECR

Column: 13046_2025_3276_MOESM2_ESM.xlsx-GO-BP_lipid-Unnamed_60
Genes (17): ABHD5, APOC4, CIDEA, ENPP1, FITM1, FITM2, IL1B, LPL, OSBPL11, OSBPL8, PLIN2, PLIN3, PLIN5, PNPLA2, PPARA, PPARG, TNF

Column: 13046_2025_3276_MOESM2_ESM.xlsx-GO-BP_lipid-Unnamed_61
Genes (20): ABCB11, ABCD1, ABCD2, ACACB, AKT1, AKT2, CNR1, CPT1A, ETFBKMT, FABP1, IRS1, IRS2, LONP2, MFSD2A, MLYCD, MTOR, PLIN5, PPARA, TWIST1, TYSND1

Column: 13046_2025_3276_MOESM2_ESM.xlsx-GO-BP_lipid-Unnamed_62
Genes (6): ACACB, AKT1, CNR1, ETFBKMT, MFSD2A, PLIN5

Column: 13046_2025_3276_MOESM2_ESM.xlsx-GO-BP_lipid-Unnamed_63
Genes (10): ABCD1, ABCD2, AKT2, CPT1A, FABP1, IRS1, IRS2, PLIN5, PPARA, TWIST1

Column: 13046_2025_3276_MOESM2_ESM.xlsx-GO-BP_lipid-Unnamed_64
Genes (44): ABCA1, ABCA2, ABCD1, ABCD2, ABCD3, ABCD4, ABCG1, ACACA, ACACB, ANXA2, ARV1, CERT1, CES1, CPT1A, CPT1B, CPT2, FABP3, LDLR, LDLRAP1, LRP6, MID1IP1, NPC1, NPC2, NUS1, OSBP, OSBPL2, PCSK9, PIP4K2A, PLEKHA8, PRKAA2, PRKAB2, PRKAG2, RELCH, SCP2, SCP2D1, SERAC1, SGPP1, SLC25A20, STAR, STARD4, SYT7, THRSP, TSPO2, VPS4A

Column: 13046_2025_3276_MOESM2_ESM.xlsx-GO-BP_lipid-Unnamed_65
Genes (140): ABCA1, ABCA12, ABCA2, ABCA3, ABCA7, ABCA8, ABCB4, ABCG5, ABCG8, ACSL1, ACSL5, ADIPOQ, ADORA1, ADORA2A, AGT, AGTR1, AGTR2, AKT1, AKT2, ANXA2, APOA1, APOA2, APOA4, APOA5, APOC1, APOC2, APOC3, APOE, ARL6IP1, ARL6IP5, ARV1, ATP1A2, ATP8A1, ATP8A2, AVP, AVPR1A, AVPR1B, BMP6, C1QTNF1, CAV1, CCK, CDC50A, CES1, CETP, CRH, CRHR1, CRY1, CYP19A1, CYP4A11, CYP4F2, CYP8B1, DBI, DISP3, EDN1, EEPD1, EGF, ENPP7, EPRS1, ERFE, FABP3, FASLG, FIS1, FURIN, GAL, GALR1, GDF9, GHRL, GPS2, GRM7, HRH3, IL1B, IRS2, ITGAV, ITGB1, ITGB3, KDM5B, KMO, LAMTOR1, LDLRAP1, LEP, LIPG, LPCAT3, LRAT, LRP1, MAP2K6, MYB, NAXE, NFKB1, NFKBIA, NKX3-1, NPY5R, NR1H2, NR1H3, NTSR1, NUS1, OSBPL6, OXT, P2RX4, PCSK9, PER2, PLA2G10, PLA2G3, PLA2G4A, PLA2R1, PLTP, POMC, PON1, PPARA, PPARG, PRELID1, PRKCD, PRKN, PSEN1, PTCH1, PTGES, PTPN11, RAB3GAP1, REN, RETN, SCP2, SCP2D1, SHH, SIRT1, SLC12A2, SPP1, SREBF2, SSTR4, STXBP1, SYK, TAC1, THBS1, TMF1, TNFRSF11A, TNFSF11, TRH, TRIAP1, TSPO, TTC39B, YJEFN3, ZDHHC8

Column: 13046_2025_3276_MOESM2_ESM.xlsx-GO-BP_lipid-Unnamed_66
Genes (33): ABCA2, ABCG5, ABCG8, ADORA1, AGTR2, AKT1, AKT2, APOA2, APOC1, APOC2, APOC3, ARL6IP5, CRY1, CYP4F2, EGF, FIS1, GRM7, HRH3, IRS2, ITGAV, ITGB3, NFKB1, NPY5R, NR1H2, NR1H3, PCSK9, PLA2G10, PLA2R1, PTPN11, SHH, SREBF2, THBS1, TRH

Column: 13046_2025_3276_MOESM2_ESM.xlsx-GO-BP_lipid-Unnamed_67
Genes (85): ABCA1, ABCA12, ABCA3, ABCA7, ABCA8, ABCB4, ACSL1, ACSL5, ADIPOQ, ADORA2A, ANXA2, APOA1, APOE, ARL6IP1, ATP8A1, ATP8A2, AVP, AVPR1A, AVPR1B, BMP6, C1QTNF1, CAV1, CCK, CDC50A, CES1, CETP, CRH, CYP19A1, CYP4A11, CYP4F2, CYP8B1, DBI, EDN1, EEPD1, ENPP7, ERFE, FABP3, FASLG, GAL, GALR1, GHRL, GPS2, IL1B, ITGB1, KMO, LDLRAP1, LIPG, LPCAT3, LRAT, LRP1, MAP2K6, MYB, NFKBIA, NKX3-1, NR1H2, NR1H3, NTSR1, OXT, P2RX4, PLA2G10, PLA2G3, PLA2G4A, PLA2R1, PLTP, PON1, PRELID1, PRKCD, PSEN1, PTCH1, PTGES, RAB3GAP1, RETN, SCP2, SCP2D1, SIRT1, SLC12A2, SPP1, SSTR4, STXBP1, TAC1, TMF1, TNFRSF11A, TNFSF11, TRIAP1, ZDHHC8

Column: 13046_2025_3276_MOESM2_ESM.xlsx-GO-BP_lipid-Unnamed_68
Genes (8): ABCA2, ANXA2, ARV1, LDLRAP1, NUS1, PCSK9, SCP2, SCP2D1

Column: 13046_2025_3276_MOESM2_ESM.xlsx-GO-BP_lipid-Unnamed_69
Genes (6): ATP1B1, CD24, REEP2, RFTN1, RILPL1, RILPL2

Column: 13046_2025_3276_MOESM2_ESM.xlsx-GO-BP_lipid-Unnamed_70
Genes (11): ACAD11, ACADL, ACADM, ACADS, ACADVL, ETFA, ETFB, ETFBKMT, ETFDH, GCDH, IVD

Column: 13046_2025_3276_MOESM2_ESM.xlsx-GO-BP_lipid-Unnamed_71
Genes (15): ABCD1, ACAA1, ACOT8, ACOX1, ACOX2, ACOX3, ACOXL, AMACR, CRAT, CROT, DECR2, ECI2, EHHADH, HSD17B4, SCP2

Column: 13046_2025_3276_MOESM2_ESM.xlsx-GO-BP_lipid-Unnamed_72
Genes (110): ABCD1, ABCD2, ACAA1, ACOT8, ACOX1, ACSL1, AKR1C1, AKR1C2, AKR1C3, AKR1C4, ALOX12, ALOX12B, ALOX15, ALOX15B, ALOX5, ALOXE3, ANXA1, ATP6V1B1, AVP, AVPR1A, AWAT1, CBR1, CD74, CES2, CYP1A1, CYP1A2, CYP1B1, CYP2A13, CYP2A6, CYP2A7, CYP2B6, CYP2C18, CYP2C19, CYP2C8, CYP2C9, CYP2D6, CYP2D7, CYP2E1, CYP2F1, CYP2J2, CYP2S1, CYP2U1, CYP4A11, CYP4A22, CYP4F11, CYP4F12, CYP4F2, CYP4F3, CYP4F8, DAGLA, DAGLB, DECR2, DEGS1, EDN1, EDN2, ELOVL1, ELOVL2, ELOVL3, ELOVL4, ELOVL5, ELOVL6, ELOVL7, EPHX1, EPHX2, FAAH, FAAH2, FABP5, FADS1, FADS2, FADS3, GPX1, GPX4, GSTA1, GSTM1, GSTM2, GSTP1, HPGD, HPGDS, HSD17B4, IL1B, MAPK3, MGLL, MIF, PIBF1, PLA2G10, PLA2G2F, PLA2G3, PLA2G4A, PLA2G4B, PLA2G4C, PLA2G4F, PLAA, PNPLA8, PRXL2B, PTGDS, PTGES, PTGES2, PTGES3, PTGIS, PTGR1, PTGR2, PTGR3, PTGS1, PTGS2, SCD, SCD5, SCP2, SIRT1, TBXAS1, TNFRSF1A

Column: 13046_2025_3276_MOESM2_ESM.xlsx-GO-BP_lipid-Unnamed_73
Genes (13): ABCA1, ABCA12, ABCA3, ABCA7, ABCG1, APOA1, APOA2, APOA4, APOA5, APOC1, APOC2, APOC3, APOE

Column: 13046_2025_3276_MOESM2_ESM.xlsx-GO-BP_lipid-Unnamed_74
Genes (849): AACS, AANAT, ABCA2, ABCA3, ABCB4, ABCC2, ABCG1, ABHD2, ABL1, ABL2, ACER2, ACOD1, ACR, ACSBG1, ACSL1, ACTA1, ADAM15, ADAM17, ADAM9, ADAMTS13, ADCY1, ADCY2, ADCY3, ADCY5, ADCY6, ADCY8, ADCYAP1, ADH5, ADIPOQ, ADIPOR2, ADM, ADNP2, ADTRP, AGL, AGTR2, AGXT, AHR, AKAP12, AKAP8, AKIRIN2, AKR1C1, AKR1C2, AKR1C3, AKR1C4, AKT1, ALAD, ALDH1A2, ALDH3A1, ALOX12, ALPL, ANKRD1, ANXA1, ANXA3, APOA4, APOB, AQP1, AQP3, AR, ARG1, ARID1A, ARNT2, ARPC1B, ASCL1, ASS1, ASXL1, ATM, ATP1A1, ATP1A2, ATP1A3, ATP2A2, ATP2B1, ATP4B, AVP, AVPR1A, AXIN1, AXL, BAD, BCHE, BCL10, BCL2, BCL2L11, BDKRB1, BGLAP, BMAL1, BMP4, BMP6, BMP7, BPI, BRCA1, BRINP1, BRINP2, BRINP3, C5AR1, CA2, CA9, CACTIN, CAD, CALCOCO1, CALCR, CALM1, CALM3, CALR, CAPN2, CARD16, CARD8, CARM1, CASP1, CASP3, CASP8, CASR, CAT, CATSPER1, CATSPER2, CATSPER3, CATSPER4, CATSPERB, CATSPERD, CATSPERG, CAV1, CBFB, CBL, CBX3, CCDC62, CCL2, CCL3, CCL5, CCN2, CCNA2, CCNB1, CCND1, CCR5, CCR7, CD14, CD180, CD274, CD36, CD38, CD4, CD40, CD55, CD6, CD68, CD80, CD86, CD96, CDC73, CDK19, CDK4, CDKN1A, CDKN2D, CDO1, CEBPB, CEBPE, CES1, CFLAR, CFTR, CHMP5, CHUK, CITED1, CLDN1, CLDN4, CLOCK, CLU, CMPK2, CNGA3, CNOT1, CNOT2, CNOT9, CNP, CNR1, CNR2, COL1A1, CPN1, CPS1, CPT1A, CREB1, CRH, CRHBP, CRLS1, CRY1, CRY2, CRYAB, CSF2, CSF2RB, CSF3, CSN1S1, CST11, CTNNB1, CTR9, CTSG, CTSH, CX3CL1, CX3CR1, CXCL1, CXCL10, CXCL11, CXCL13, CXCL2, CXCL3, CXCL5, CXCL6, CXCL8, CXCL9, CYBB, CYP19A1, CYP1A1, CYP1A2, CYP24A1, CYP26A1, CYP26B1, CYP27B1, CYP7A1, CYP7B1, CYP8B1, DAB2, DAB2IP, DAG1, DAXX, DCN, DDIT4, DDRGK1, DDX17, DDX18, DDX5, DDX54, DEFA1, DEFA1B, DEFA3, DEFA4, DEFA5, DEFA6, DEFB104A, DEFB104B, DEFB114, DGAT2, DHH, DNAAF2, DNAAF4, DNAJA1, DNM1L, DNMT3A, DNMT3B, DSG1, DSG2, DUSP1, DUSP10, DYNAP, E2F1, EDN1, EDNRB, EEF2, EGFR, EGLN2, EIF4E, ELANE, ELK1, ENDOG, ENG, EP300, EPHA3, EPO, ERBIN, ERRFI1, ESR1, ESR2, ESRRA, ESRRB, ESRRG, ETS1, EZH2, F2R, F7, FABP3, FAM107A, FASLG, FBXO32, FDX1, FECH, FER, FES, FFAR1, FFAR2, FFAR3, FGF10, FGF23, FGFR2, FIBIN, FLT3, FMO1, FOS, FOSB, FOSL1, FOXA1, FOXH1, FOXO1, FOXO3, FOXP1, FOXP2, FOXP3, FZD10, FZD4, FZD7, GABRB1, GATA2, GATA4, GATA6, GBA1, GCH1, GDAP2, GFI1, GGT1, GGT5, GGT7, GH1, GHRHR, GHSR, GIP, GIPR, GIT1, GJA1, GJB2, GJB3, GJB6, GLB1, GLDC, GNAI1, GNG12, GNPAT, GNRH1, GOT1, GPAM, GPBAR1, GPER1, GPLD1, GPR83, GPX3, GRAMD1A, GRAMD1B, GRAMD1C, GSTP1, H2AZ1, HAMP, HAVCR2, HCK, HDAC1, HDAC2, HDAC5, HDAC6, HEY1, HEYL, HMGB1, HMGB2, HMGCL, HMGCS1, HNMT, HNRNPA0, HNRNPD, HNRNPU, HOXA2, HOXB13, HOXD13, HPGD, HSD11B2, HSD17B2, HSD3B1, HSD3B2, HSF1, HTR1B, HTR5A, HTRA2, ICAM1, ID3, IDH1, IDO1, IFNAR1, IGF2R, IGFBP2, IGFBP7, IHH, IL10, IL10RA, IL12A, IL12B, IL13, IL15, IL18, IL1A, IL1B, IL1RN, IL22, IL23R, IL24, IL36A, IL36B, IL36G, IL36RN, IL37, IL38, IL6, INHBA, INSIG1, INSIG2, IRAK1, IRAK2, IRAK3, IRF3, IRF8, IRGM, IRS1, ISL1, ITGA2, JAK2, JUN, JUND, KANK2, KAT5, KCNJ11, KCNJ8, KCNK4, KCNMB1, KCTD6, KDM3A, KDM5D, KIF18A, KLF4, KLF9, KMO, KMT2D, KRAS, LACRT, LANCL2, LATS1, LBP, LCOR, LDOC1, LEF1, LEP, LGALS9, LIAS, LILRA2, LILRB1, LILRB2, LITAF, LMO3, LOC102724197, LOX, LOXL1, LPAR1, LPL, LRAT, LRP6, LRP8, LTA, LTF, LTK, LY86, LY96, LYN, MALT1, MAOB, MAP1B, MAP4K1, MAPK1, MAPK14, MAPK3, MAPK8, MAPKAPK2, MAPKAPK3, MBD2, MBD3, MBD4, MED1, MEF2C, MEIOSIN, MGARP, MGST1, MGST2, MICB, MIMS2, MLC1, MMP15, MN1, MPO, MRC1, MSN, MSTN, MT-ND3, MTAP, MTDH, MYB, MYD88, MYOD1, MYOG, NASP, NCOA1, NCOA2, NCOA3, NCOA4, NCOR1, NCOR2, NDUFA13, NEDD4, NEFL, NFATC4, NFKB1, NFKB2, NFKBIA, NFKBIB, NFKBIL1, NKX2-2, NKX3-1, NLRP3, NLRP7, NME1, NME2, NOCT, NOD2, NODAL, NOS1, NOS2, NOS3, NOTCH1, NPAS4, NPC1, NQO1, NR0B1, NR1D1, NR1H3, NR1H4, NR2C1, NR2E1, NR2E3, NR2F2, NR3C1, NR3C2, NR4A3, NRIP1, NTSR1, NUGGC, OGG1, OPRM1, OR51E2, OSBPL7, OSR1, OTUD5, OVCA2, OXT, OXTR, PABPN1, PADI2, PAF1, PAGR1, PAK1, PALM3, PAM, PAPPA, PAQR7, PAQR8, PARK7, PARP1, PAX2, PCK1, PCK2, PCNA, PDCD1LG2, PDCD4, PDCD7, PDE4B, PDGFRB, PDK3, PDK4, PDX1, PELI1, PENK, PER1, PF4, PF4V1, PFKFB1, PGR, PGRMC2, PHB1, PHB2, PHEX, PIAS2, PID1, PIM1, PLAA, PLCG2, PLN, PLPP1, PLSCR3, PLSCR4, PMEPA1, PMVK, PON1, POSTN, POU4F1, POU4F2, PPARA, PPARD, PPARG, PPARGC1A, PPARGC1B, PPBP, PPP1R9B, PPP5C, PRDX2, PRDX3, PRKAA1, PRKCA, PRKCE, PRMT2, PRPF8, PSPH, PTAFR, PTCH1, PTEN, PTGER1, PTGER4, PTGES, PTGFR, PTGIR, PTH, PTK2B, PTK6, PTK7, PTN, PTPN22, PTPRU, PYCARD, RAMP2, RAMP3, RARA, RARG, RBBP7, RBFOX2, RBP4, RELA, REN, REST, RET, RGS9, RHOA, RHOXF1, RIPK2, RNF14, RNF6, ROCK2, RORA, RORB, RORC, RPS6KA3, RPS6KB1, RUNX1, RUVBL2, RXRA, RXRB, RXRG, S100A14, S100A7, S100A8, S100A9, SAFB, SAFB2, SASH1, SBNO2, SCARB1, SCD, SCGB1A1, SCGB2A1, SCGB2A2, SCIMP, SCNN1B, SCNN1G, SDC1, SELE, SELENOS, SELP, SERPINE1, SERPINF1, SETX, SFRP1, SGK1, SGMS1, SHPK, SIGIRR, SIRPA, SIRT1, SLC10A1, SLC11A1, SLC34A1, SLC6A4, SLIT2, SLIT3, SLPI, SMAD2, SMAD6, SMARCA4, SMARCD1, SMO, SMYD3, SNAI2, SNCA, SNW1, SOCS2, SOD2, SOX10, SOX30, SOX9, SPARC, SPHK2, SPP1, SRARP, SRC, SRD5A1, SREBF1, SRR, SST, SSTR1, SSTR2, SSTR3, SSTR4, SSTR5, STAP1, STAR, STAT3, STAT5B, STC1, STC2, STRA8, STRN3, STXBP1, SUZ12, TAB2, TAC1, TACR3, TADA3, TAF7, TAT, TBX1, TBXA2R, TCF21, TEAD2, TESC, TFAP4, TFPI, TGFB1, TGFB2, TGFB3, TGFBR1, TGFBR2, TH, THBD, THBS1, TICAM1, TICAM2, TIE1, TIMP4, TIRAP, TLR2, TLR4, TMEM161A, TMF1, TNC, TNF, TNFAIP3, TNFRSF11A, TNFRSF1B, TNFSF4, TNIP2, TNIP3, TP63, TPH2, TRAF6, TREM2, TRERF1, TRH, TRIB1, TRIM16, TRIM24, TRIM25, TRIM41, TRIM5, TRIM6, TRIM63, TRIM68, TRIML2, TRIP4, TSHB, TSPO, TWF2, TXNIP, TYMS, TYR, UBA5, UBE2L3, UBE3A, UBR5, UCN, UCN3, UCP1, UCP2, UCP3, UFL1, UFM1, UFSP2, UGT1A1, UMOD, UPF1, URI1, USP8, VCAM1, VDR, VIM, VPS11, VPS18, VPS4B, WBP2, WDR35, WDR83, WFDC1, WNT10B, WNT11, WNT2, WNT3, WNT3A, WNT5A, WNT5B, WNT6, WNT7A, WNT7B, WNT8A, WNT8B, WNT9A, WNT9B, XBP1, XRCC5, XRN1, YAP1, YWHAH, ZBTB7A, ZC3H12A, ZFP36, ZFP36L1, ZFP36L2, ZMIZ1, ZNF35, ZNF366, ZNF703

Column: 13046_2025_3276_MOESM2_ESM.xlsx-GO-BP_lipid-Unnamed_75
Genes (49): ABCA1, ABCA2, ABCA4, ABCA7, ABCB1, ABCB4, ABCC1, ABCG1, ANO3, ANO4, ANO6, ANO7, ANO9, ATP10A, ATP10B, ATP10D, ATP11A, ATP11B, ATP11C, ATP8A1, ATP8A2, ATP8B1, ATP8B2, ATP8B3, ATP8B4, ATP9A, ATP9B, CDC50A, CDC50B, FASLG, KCNN4, MFSD2A, P2RX7, PLSCR1, PLSCR2, PLSCR3, PLSCR4, PLSCR5, PRKCD, RFT1, SLC4A1, SLC66A2, TRPC5, XKR4, XKR5, XKR6, XKR7, XKR8, XKR9

Column: 13046_2025_3276_MOESM2_ESM.xlsx-GO-BP_lipid-Unnamed_76
Genes (14): APOA1, APOA2, APOA4, APOA5, APOB, APOC2, APOC3, APOE, CETP, GPIHBP1, LCAT, LIPC, LPL, NR1H4

Column: 13046_2025_3276_MOESM2_ESM.xlsx-GO-BP_lipid-Unnamed_77
Genes (27): AUP1, BSCL2, CDS1, CDS2, CIDEA, CIDEC, DDHD2, FAF2, FITM1, FITM2, HILPDA, HSD17B13, LDAF1, PLA2G4C, PLIN5, PNPLA2, PNPLA3, PPIA, PPID, PTGFRN, RAB18, RAB3GAP1, SMIM22, SPART, SQLE, TSPO2, ZFYVE1

Column: 13046_2025_3276_MOESM2_ESM.xlsx-GO-BP_lipid-Unnamed_78
Genes (110): ABCB11, ABCD1, ABCD2, ABCD3, ABCD4, ACAA1, ACAA2, ACACB, ACAD10, ACAD11, ACADL, ACADM, ACADS, ACADVL, ACAT1, ACAT2, ACOT8, ACOX1, ACOX2, ACOX3, ACOXL, ACSM1, ADH4, ADH5, ADH7, ADIPOQ, ADIPOR1, ADIPOR2, AKT1, AKT2, ALDH3A2, ALOX12, ALOX12B, ALOX15, ALOX15B, ALOX5, AMACR, APOD, APPL2, AUH, BDH2, CNR1, CPT1A, CPT1B, CPT1C, CPT2, CRAT, CROT, CYP24A1, CYP4V2, DECR1, DECR2, DGAT2, ECH1, ECHDC1, ECHDC2, ECHS1, ECI1, ECI2, EHHADH, ETFA, ETFB, ETFBKMT, ETFDH, FABP1, FABP3, GCDH, HACL1, HACL2, HADH, HADHA, HADHB, HAO1, HAO2, HSD17B10, HSD17B4, IRS1, IRS2, IVD, LEP, LONP2, MAPK14, MCAT, MECR, MFSD2A, MLYCD, MTOR, NR4A3, PDK4, PECR, PEX13, PEX2, PEX7, PHYH, PLA2G7, PLIN5, PPARA, PPARD, PPARG, PPARGC1A, PRKAA1, PRKAG2, SCP2, SESN2, SIRT4, SLC25A17, SLC27A2, SOX9, TWIST1, TYSND1

Column: 13046_2025_3276_MOESM2_ESM.xlsx-GO-BP_lipid-Unnamed_79
Genes (25): ACOT7, ACSBG1, ACSBG2, ACSF3, ACSL1, ACSL3, ACSL4, ACSL5, ACSL6, DGAT1, DGAT2, ELOVL1, ELOVL2, ELOVL3, ELOVL4, ELOVL5, ELOVL6, ELOVL7, FAR1, FAR2, HACD1, HACD2, HSD17B12, TECR, THEM5

Column: 13046_2025_3276_MOESM2_ESM.xlsx-GO-BP_lipid-Unnamed_80
Genes (42): ABCD1, ACACA, ACLY, ACOT7, ACSBG1, ACSBG2, ACSF3, ACSL1, ACSL3, ACSL4, ACSL5, ACSL6, ACSM2A, CBR4, DGAT1, DGAT2, ELOVL1, ELOVL2, ELOVL3, ELOVL4, ELOVL5, ELOVL6, ELOVL7, FAR1, FAR2, FASN, FITM2, GCDH, HACD1, HACD2, HSD17B12, HSD17B4, HSD17B8, HTD2, NUDT7, PPT1, PPT2, SCD, SCD5, SLC25A1, TECR, THEM5

Column: 13046_2025_3276_MOESM2_ESM.xlsx-GO-BP_lipid-Unnamed_81
Genes (19): ACSBG1, ACSBG2, ACSF3, ACSL1, ACSL3, ACSL4, ACSL5, ACSL6, ELOVL1, ELOVL2, ELOVL3, ELOVL4, ELOVL5, ELOVL6, ELOVL7, HACD1, HACD2, HSD17B12, TECR

Column: 13046_2025_3276_MOESM2_ESM.xlsx-GO-BP_lipid-Unnamed_82
Genes (7): C1QTNF3, DGAT2, FITM2, NR1H4, SIRT1, SLC25A27, XBP1

Column: 13046_2025_3276_MOESM2_ESM.xlsx-GO-BP_lipid-Unnamed_83
Genes (46): ABCD1, ABCD2, ACADL, ACADVL, ADIPOQ, ADIPOR1, ADIPOR2, ANXA1, APOA1, APOA4, APOA5, APOC1, APOC2, APOC3, AVP, AVPR1A, BRCA1, CD74, CEACAM1, CYP7A1, EIF6, ELOVL5, ERLIN1, ERLIN2, FABP5, GIP, IL1B, INSIG1, LPGAT1, MID1IP1, MLXIPL, NR1H2, NR1H3, PDK4, PIBF1, PLA2G3, PRKAA2, PRKAB2, PRKAG2, PTGS2, RGN, SCAP, SIRT1, SLC45A3, TRIB3, WDTC1

Column: 13046_2025_3276_MOESM2_ESM.xlsx-GO-BP_lipid-Unnamed_84
Genes (5): ABCD1, ACADL, ADTRP, AIG1, GLYATL2

Column: 13046_2025_3276_MOESM2_ESM.xlsx-GO-BP_lipid-Unnamed_85
Genes (32): ACOT7, ACSBG1, ACSBG2, ALOX12, ALOX12B, ALOX15, ALOX15B, ALOX5, ALOXE3, ASAH2, ASAH2B, CYP1A1, CYP1A2, CYP2C8, CYP2C9, CYP2D6, CYP2E1, CYP3A4, ELOVL6, EPHX2, FADS1, GPX4, GSTM1, GSTM2, GSTM4, GSTP1, HPGD, LTA4H, LTC4S, PLP1, PTGS2, QKI

Column: 13046_2025_3276_MOESM2_ESM.xlsx-GO-BP_lipid-Unnamed_86
Genes (6): ABCD1, ABCD2, ABCD3, ABCD4, SLC27A2, SLC27A4

Column: 13046_2025_3276_MOESM2_ESM.xlsx-GO-BP_lipid-Unnamed_87
Genes (68): AGAP2, AMBRA1, ATG14, CCKBR, CCL19, CCL21, CCR7, CD19, CD81, CDC42, CISH, DAB2IP, DGKZ, EEF1A2, EPHA8, F2, FGF2, FGFR3, FGR, FLT1, FLT3, FPR2, IRS1, KIT, KLF4, LYN, NOD2, NRBF2, P2RY12, P3R3URF, PDGFB, PDGFRA, PDGFRB, PIK3IP1, PIK3R1, PIK3R2, PIK3R3, PIK3R4, PIK3R5, PIK3R6, PIP4K2A, PIP4K2B, PIP4K2C, PPP2R5A, PRKD1, PTK2, PTK2B, RB1, RBL1, RBL2, RUBCN, SLA2, SOCS1, SOCS2, SOCS3, SOCS4, SOCS5, SOCS6, SOCS7, SRC, TEK, TGFB1, TIPE3, VAV2, VAV3, WASHC1, WDR81, WDR91

Column: 13046_2025_3276_MOESM2_ESM.xlsx-GO-BP_lipid-Unnamed_88
Genes (21): ABCG5, ABCG8, AKR1C1, APOA1, APOA4, APOA5, ARX, ASAH2, CD36, CEL, CLPS, CYP8B1, ENPP7, LDLR, LEP, LIMA1, LPCAT3, NPC1L1, PNLIP, PNLIPRP2, SOAT2

Column: 13046_2025_3276_MOESM2_ESM.xlsx-GO-BP_lipid-Unnamed_89
Genes (229): AADAC, ABCB11, ABCD1, ABCD2, ABCD3, ABCD4, ABHD1, ABHD12, ABHD12B, ABHD16A, ABHD16B, ABHD2, ABHD3, ABHD5, ABHD6, ACAA1, ACAA2, ACACB, ACAD10, ACAD11, ACADL, ACADM, ACADS, ACADVL, ACAT1, ACAT2, ACBD5, ACER1, ACER2, ACER3, ACOT8, ACOX1, ACOX2, ACOX3, ACOXL, ADIPOQ, ADTRP, AIG1, AKR1B10, AKR1C3, AKT1, AKT2, ALDH3A2, AMACR, ANGPTL3, AOAH, APOA1, APOA2, APOA4, APOA5, APOB, APOC1, APOC2, APOC3, ASAH1, ASAH2, ASAH2B, AUH, BCO1, BCO2, BDH2, CEL, CNR1, CPS1, CPT1A, CPT1B, CPT1C, CPT2, CRABP1, CRAT, CROT, CYP1B1, CYP26A1, CYP26B1, CYP26C1, CYP2W1, DAGLA, DAGLB, DDHD2, DECR1, DECR2, ECH1, ECHDC1, ECHDC2, ECHS1, ECI1, ECI2, EHHADH, ENPP2, ENPP6, ENPP7, ETFA, ETFB, ETFBKMT, ETFDH, FAAH, FABP1, FABP12, FABP2, FABP3, FABP4, FABP5, FABP6, FABP7, FABP9, FGF21, FUCA1, GALC, GBA1, GBA2, GBA3, GCDH, GDE1, GDPD1, GDPD3, GLA, GLYATL2, GM2A, GPCPD1, GPLD1, HACL1, HACL2, HADH, HADHA, HADHB, HAO1, HAO2, HEXA, HEXB, HSD17B10, HSD17B4, IDH1, INPP5F, IRS1, IRS2, IVD, LDLR, LEP, LIPC, LIPE, LIPG, LIPH, LIPI, LONP2, LPIN1, LPIN2, LPIN3, LPL, LRP1, LYPLA2, MCAT, MCEE, MECR, MFSD2A, MGLL, MGST2, MLYCD, MMAA, MMUT, MT3, MTOR, NAGA, NAPEPLD, NEU1, NEU2, NEU3, NEU4, NUDT19, NUDT7, PCCA, PCCB, PCK1, PCK2, PDXDC1, PECR, PEX13, PEX2, PEX7, PHYH, PIK3CG, PLA2G10, PLA2G15, PLA2G4A, PLA2G4B, PLA2G4C, PLA2G4D, PLA2G4E, PLA2G4F, PLA2G5, PLA2G6, PLA2G7, PLBD1, PLBD2, PLCG1, PLCG2, PLIN5, PNLIPRP2, PNPLA1, PNPLA2, PNPLA3, PNPLA4, PNPLA5, PNPLA6, PNPLA7, PNPLA8, PPARA, PPARD, PPT1, PRDX6, PRKCD, SCARB1, SCP2, SESN2, SGPL1, SIRT2, SLC25A17, SLC27A2, SLC27A4, SMPD1, SMPD2, SMPD3, SMPD4, SMPDL3B, SORL1, SPHK1, SRD5A3, TWIST1, TYSND1, ZPBP2

Column: 13046_2025_3276_MOESM2_ESM.xlsx-GO-BP_lipid-Unnamed_90
Genes (1039): A3GALT2, A4GALT, AACS, AADAC, AASDH, ABCA2, ABCA3, ABCA4, ABCA8, ABCB11, ABCD1, ABCD2, ABCD3, ABCD4, ABCG1, ABHD1, ABHD12, ABHD12B, ABHD15, ABHD16A, ABHD16B, ABHD2, ABHD3, ABHD4, ABHD5, ABHD6, ABHD8, ABO, ACAA1, ACAA2, ACACA, ACACB, ACAD10, ACAD11, ACAD9, ACADL, ACADM, ACADS, ACADSB, ACADVL, ACAT1, ACAT2, ACBD5, ACER1, ACER2, ACER3, ACHE, ACLY, ACOT1, ACOT11, ACOT12, ACOT2, ACOT4, ACOT6, ACOT7, ACOT8, ACOX1, ACOX2, ACOX3, ACOXL, ACP6, ACSBG1, ACSBG2, ACSF2, ACSF3, ACSL1, ACSL3, ACSL4, ACSL5, ACSL6, ACSM1, ACSM2A, ACSM2B, ACSM3, ACSM4, ACSM5, ACSM6, ACSS1, ACSS2, ADGRF5, ADH1A, ADH1B, ADH1C, ADH4, ADH5, ADH6, ADH7, ADIPOQ, ADIPOR1, ADIPOR2, ADTRP, AGK, AGMO, AGPAT1, AGPAT2, AGPAT3, AGPAT4, AGPAT5, AGPS, AGRN, AGT, AGTR1, AIG1, AJUBA, AKR1B1, AKR1B10, AKR1B15, AKR1C1, AKR1C2, AKR1C3, AKR1C4, AKT1, AKT2, ALDH1A1, ALDH1A2, ALDH1A3, ALDH3A2, ALDH3B1, ALDH3B2, ALDH8A1, ALG1, ALG10, ALG10B, ALG11, ALG12, ALG13, ALG14, ALG2, ALG3, ALG6, ALG8, ALG9, ALKBH7, ALOX12, ALOX12B, ALOX15, ALOX15B, ALOX5, ALOX5AP, ALOXE3, ALPI, AMACR, ANG, ANGPTL3, ANGPTL8, ANXA1, AOAH, APOA1, APOA2, APOA4, APOA5, APOB, APOBR, APOC1, APOC2, APOC3, APOD, APOE, APOH, APOM, APPL2, ARF1, ARF3, ARSA, ARV1, ASAH1, ASAH2, ASAH2B, ATG14, ATM, ATP6V1B1, AUH, AVIL, AVP, AVPR1A, AWAT1, AWAT2, B3GALNT1, B3GALT1, B3GALT2, B3GALT4, B3GNT5, B4GALNT1, B4GALNT2, B4GALT3, B4GALT4, B4GALT5, B4GALT6, BAAT, BAX, BCO1, BCO2, BDH2, BMX, BPNT1, BPNT2, BRCA1, C3, CAPN2, CAT, CAV1, CAV3, CBR1, CBR4, CCDC71L, CCN1, CD36, CD74, CDIPT, CDS1, CDS2, CEACAM1, CEL, CEPT1, CERK, CERKL, CERS1, CERS2, CERS3, CERS4, CERS5, CERS6, CERT1, CES1, CES2, CETP, CHAT, CHKA, CHKB, CHP1, CHPT1, CHRM5, CISH, CLN3, CLN6, CLN8, CLPS, CNEP1R1, CNR1, COQ2, CPNE1, CPNE3, CPNE6, CPNE7, CPS1, CPT1A, CPT1B, CPT1C, CPT2, CPTP, CRABP1, CRABP2, CRAT, CREM, CRH, CRLS1, CROT, CRPPA, CRYL1, CSF1R, CSNK1G2, CSNK2A1, CSNK2A2, CSNK2B, CTDNEP1, CTSA, CWH43, CYP1A1, CYP1A2, CYP1B1, CYP24A1, CYP26A1, CYP26B1, CYP26C1, CYP27C1, CYP2A13, CYP2A6, CYP2A7, CYP2B6, CYP2C18, CYP2C19, CYP2C8, CYP2C9, CYP2D6, CYP2D7, CYP2E1, CYP2F1, CYP2J2, CYP2S1, CYP2U1, CYP2W1, CYP3A4, CYP3A5, CYP3A7, CYP4A11, CYP4A22, CYP4F11, CYP4F12, CYP4F2, CYP4F22, CYP4F3, CYP4F8, CYP4V2, CYP7A1, DAGLA, DAGLB, DBI, DDHD1, DDHD2, DECR1, DECR2, DEGS1, DEGS2, DGAT1, DGAT2, DGAT2L6, DGKA, DGKB, DGKD, DGKE, DGKG, DGKH, DGKI, DGKK, DGKQ, DGKZ, DHDDS, DHRS13, DHRS3, DHRS9, DLD, DNAJC19, DOLK, DOLPP1, DPAGT1, DPM1, DPM2, DPM3, ECH1, ECHDC1, ECHDC2, ECHDC3, ECHS1, ECI1, ECI2, EDN1, EDN2, EFR3A, EFR3B, EGFR, EHHADH, EIF6, ELOVL1, ELOVL2, ELOVL3, ELOVL4, ELOVL5, ELOVL6, ELOVL7, ENPP2, ENPP6, ENPP7, EPHX1, EPHX2, ERFE, ERLIN1, ERLIN2, ESYT1, ESYT2, ESYT3, ETFA, ETFB, ETFBKMT, ETFDH, ETNK1, ETNK2, ETNPPL, FA2H, FAAH, FAAH2, FABP1, FABP12, FABP2, FABP3, FABP4, FABP5, FABP6, FABP7, FABP9, FADS1, FADS2, FADS3, FADS6, FAM135A, FAM135B, FAR1, FASN, FBXW7, FDFT1, FDPS, FGF2, FGF21, FIG4, FITM1, FITM2, FUCA1, FUT2, FUT3, FUT5, FUT6, FUT7, G6PC1, GAL3ST1, GAL3ST2, GAL3ST3, GAL3ST4, GALC, GALR2, GATA6, GBA1, GBA2, GBA3, GBGT1, GCDH, GDE1, GDPD1, GDPD3, GGPS1, GGT1, GGT5, GHSR, GIP, GK, GK2, GK5, GLA, GLB1, GLT6D1, GLTP, GLYATL2, GM2A, GNB3, GNPAT, GPAA1, GPAM, GPAT2, GPAT3, GPAT4, GPC1, GPC2, GPC3, GPC4, GPC5, GPC6, GPCPD1, GPD1, GPD1L, GPIHBP1, GPLD1, GPX1, GPX4, GSTA1, GSTM1, GSTM2, GSTM4, GSTP1, GSTZ1, HACD1, HACD2, HACD3, HACD4, HACL1, HACL2, HADH, HADHA, HADHB, HAO1, HAO2, HDHD5, HEXA, HEXB, HMGCR, HMGCS1, HMGCS2, HPGD, HPGDS, HSD17B10, HSD17B12, HSD17B4, HSD17B8, HSPG2, HTD2, HTR2A, HTR2B, HTR2C, HTRA2, HYCC1, HYCC2, IDH1, IDI1, IDI2, IL1B, IMPA1, IMPA2, INPP1, INPP4A, INPP4B, INPP5A, INPP5B, INPP5D, INPP5E, INPP5F, INPP5J, INPP5K, INPPL1, INS, INSIG1, IP6K1, IP6K2, IP6K3, IPMK, IRS1, IRS2, ISYNA1, ITGB8, ITPKA, ITPKB, ITPKC, IVD, KDSR, KIT, LAMTOR1, LARGE1, LCAT, LCLAT1, LDLR, LEP, LGALS13, LIAS, LIPC, LIPE, LIPF, LIPG, LIPH, LIPI, LMF1, LONP2, LPCAT1, LPCAT2, LPCAT3, LPCAT4, LPGAT1, LPIN1, LPIN2, LPIN3, LPL, LRAT, LRP1, LRP2, LRP8, LSS, LTA4H, LTC4S, LYPLA1, LYPLA2, MAPK14, MAPK3, MBOAT1, MBOAT2, MBOAT4, MBOAT7, MCAT, MCEE, MECP2, MECR, MFSD2A, MGLL, MGST2, MID1IP1, MIF, MLXIPL, MLYCD, MMAA, MMUT, MOGAT1, MOGAT2, MOGAT3, MORC2, MPDU1, MPPE1, MSMO1, MT3, MTM1, MTMR1, MTMR10, MTMR11, MTMR12, MTMR14, MTMR2, MTMR3, MTMR4, MTMR6, MTMR7, MTMR8, MTMR9, MTOR, MTTP, MVD, MVK, NAAA, NAGA, NAPEPLD, NCEH1, NCOR1, NDUFAB1, NEU1, NEU2, NEU3, NEU4, NKX2-1, NKX2-3, NPC2, NR1H2, NR1H3, NR1H4, NR4A3, NSMAF, NUDT19, NUDT7, NUS1, OC90, OCRL, OLAH, OPN1LW, OPN1MW, OPN1MW2, OPN1SW, ORMDL1, ORMDL2, ORMDL3, OSBPL10, OSBPL5, OSBPL8, OXSM, P2RX1, P3R3URF, PAFAH1B1, PAM, PANK2, PCCA, PCCB, PCK1, PCK2, PCSK9, PCTP, PCYT1A, PCYT1B, PCYT2, PDGFA, PDGFB, PDGFRB, PDK1, PDK2, PDK3, PDK4, PDP1, PDP2, PDPR, PDSS1, PDSS2, PDXDC1, PDXP, PECR, PEDS1, PEMT, PER2, PEX13, PEX2, PEX7, PGAP1, PGAP2, PGAP3, PGAP4, PGP, PGS1, PHB2, PHOSPHO1, PHYH, PI4K2A, PI4K2B, PI4KA, PI4KB, PIBF1, PIGA, PIGB, PIGC, PIGF, PIGG, PIGH, PIGK, PIGL, PIGM, PIGN, PIGO, PIGP, PIGQ, PIGS, PIGT, PIGU, PIGV, PIGW, PIGX, PIGY, PIGZ, PIK3C2A, PIK3C2B, PIK3C2G, PIK3C3, PIK3CA, PIK3CB, PIK3CD, PIK3CG, PIK3R1, PIK3R2, PIK3R3, PIK3R4, PIK3R5, PIK3R6, PIKFYVE, PIP4K2A, PIP4K2B, PIP4K2C, PIP4P1, PIP4P2, PIP5K1A, PIP5K1B, PIP5K1C, PIP5KL1, PISD, PITPNM1, PITPNM2, PITPNM3, PLA1A, PLA2G10, PLA2G12A, PLA2G12B, PLA2G15, PLA2G1B, PLA2G2A, PLA2G2C, PLA2G2D, PLA2G2E, PLA2G2F, PLA2G3, PLA2G4A, PLA2G4B, PLA2G4C, PLA2G4D, PLA2G4E, PLA2G4F, PLA2G5, PLA2G6, PLA2G7, PLAA, PLAAT1, PLAAT2, PLAAT3, PLAAT4, PLAAT5, PLB1, PLBD1, PLBD2, PLCB1, PLCB2, PLCB3, PLCD1, PLCD4, PLCE1, PLCG1, PLCG2, PLCH2, PLD1, PLD2, PLD6, PLEK, PLEKHA1, PLEKHA2, PLEKHA3, PLEKHA4, PLEKHA8, PLIN5, PLP1, PLPP1, PLPP2, PLPP3, PLPP4, PLPP5, PLPP6, PLPPR1, PLPPR2, PLPPR3, PLPPR4, PLPPR5, PLSCR1, PLSCR3, PM20D1, PMVK, PNLIP, PNLIPRP2, PNPLA1, PNPLA2, PNPLA3, PNPLA4, PNPLA5, PNPLA6, PNPLA7, PNPLA8, PON1, PON2, PON3, PORCN, PPARA, PPARD, PPARG, PPARGC1A, PPM1L, PPP2CA, PPP2R1A, PPT1, PRDX6, PRKAA1, PRKAA2, PRKAB1, PRKAB2, PRKAG1, PRKAG2, PRKAG3, PRKAR2B, PRKCD, PRKD1, PRKD2, PRKD3, PROCA1, PRXL2B, PSAP, PSAPL1, PTDSS1, PTDSS2, PTEN, PTGDS, PTGES, PTGES2, PTGES3, PTGIS, PTGR1, PTGR2, PTGR3, PTGS1, PTGS2, PTPMT1, PTPN11, PTPN13, PYURF, QKI, RAB14, RAB38, RAB4A, RAB5A, RACK1, RARRES2, RBP1, RBP2, RBP3, RBP4, RDH10, RDH11, RDH12, RDH13, RDH14, RDH16, RDH5, RDH8, RETSAT, RFT1, RGN, RHO, RLBP1, RPE65, RUFY1, SACM1L, SAMD8, SBF1, SCAP, SCARB1, SCCPDH, SCD, SCD5, SCP2, SCPEP1, SDC1, SDC2, SDC3, SDC4, SDR16C5, SEL1L, SELENOI, SERAC1, SERINC1, SERINC2, SERINC3, SERINC4, SERINC5, SERPINA12, SESN2, SFTPB, SGMS1, SGMS2, SGPL1, SGPP1, SGPP2, SH3YL1, SIK1, SIRT1, SIRT2, SIRT3, SIRT4, SLA2, SLC22A13, SLC22A4, SLC25A17, SLC27A1, SLC27A2, SLC27A3, SLC27A4, SLC27A5, SLC27A6, SLC35C1, SLC44A1, SLC44A2, SLC44A3, SLC44A4, SLC44A5, SLC45A3, SMG1, SMPD1, SMPD2, SMPD3, SMPD4, SMPDL3B, SOAT1, SOAT2, SOCS1, SOCS2, SOCS3, SOCS4, SOCS5, SOCS6, SOCS7, SORL1, SOX9, SPHK1, SPHK2, SPNS2, SPTLC1, SPTLC2, SPTLC3, SPTSSA, SPTSSB, SRD5A1, SRD5A3, SREBF1, ST3GAL1, ST3GAL2, ST3GAL4, ST3GAL5, ST3GAL6, ST6GALNAC3, ST6GALNAC4, ST6GALNAC5, ST6GALNAC6, ST8SIA1, ST8SIA2, ST8SIA3, ST8SIA4, ST8SIA5, ST8SIA6, STAR, STARD10, STARD4, STARD7, STOML2, STRA6, STS, SUMF1, SUMF2, SYNJ1, SYNJ2, TAMM41, TBXAS1, TECR, TECRL, TEX2, TH, THEM4, THEM5, THNSL2, THRSP, TIPE3, TLCD3B, TMEM150A, TMEM38B, TMEM86B, TNF, TNFRSF1A, TPTE, TPTE2, TREX1, TRIB3, TTC7A, TTC7B, TTR, TWIST1, TYRP1, TYSND1, UCP3, UGCG, UGT1A1, UGT1A3, UGT1A7, UGT1A8, UGT1A9, UGT8, VAC14, VAPA, VAPB, WDTC1, XBP1, ZMPSTE24, ZPBP2

Column: 13046_2025_3276_MOESM2_ESM.xlsx-GO-BP_lipid-Unnamed_91
Genes (17): ACSL1, ACSL3, ACSL5, AKT1, AKT2, CD36, EPRS1, FABP3, IRS2, RPS6KB1, SLC27A1, SLC27A2, SLC27A4, SLC27A5, SLC2A1, SPX, THBS1

Column: 13046_2025_3276_MOESM2_ESM.xlsx-GO-BP_lipid-Unnamed_92
Genes (261): ABHD3, ABHD4, ABHD5, ABHD8, ACHE, ACP6, ACSL1, ACSL3, ACSL4, AGK, AGMO, AGPAT1, AGPAT2, AGPAT3, AGPAT4, AGPAT5, AJUBA, ALOX15, ALPI, ANG, APOA1, APOA2, ARF1, ARF3, ATM, AVIL, AWAT2, BMX, C3, CAPN2, CDIPT, CDS1, CDS2, CEPT1, CHAT, CHKA, CHKB, CHPT1, CLN3, CNEP1R1, CPNE1, CPNE3, CPNE6, CPNE7, CRLS1, CSNK2A1, CSNK2A2, CSNK2B, CTDNEP1, CWH43, DDHD1, DDHD2, DGAT1, DGAT2, DGAT2L6, DGKA, DGKB, DGKD, DGKE, DGKG, DGKH, DGKQ, DGKZ, DPM1, DPM2, DPM3, ETNK1, ETNK2, ETNPPL, FABP3, FABP5, FAR1, FBXW7, FGF2, FIG4, FITM2, GK, GNPAT, GPAA1, GPAM, GPAT2, GPAT3, GPAT4, GPD1, GPD1L, GPLD1, HDHD5, HTR2A, HTR2B, HTR2C, IMPA1, INPP4A, INPP4B, INPP5D, INPP5E, INPP5F, INPP5J, INPP5K, INPPL1, LCAT, LCLAT1, LDLR, LIPH, LIPI, LPCAT1, LPCAT2, LPCAT3, LPCAT4, LPGAT1, LPIN1, LPIN2, LPIN3, LPL, MBOAT7, MFSD2A, MOGAT1, MOGAT2, MOGAT3, MPPE1, MTM1, MTMR1, MTMR12, MTMR14, MTMR2, MTMR3, MTMR4, MTMR6, MTMR7, MTMR8, MTMR9, NR1H2, NR1H3, NR1H4, OCRL, PCK1, PCK2, PCTP, PCYT1A, PCYT1B, PCYT2, PDGFA, PDGFB, PEMT, PGAP1, PGAP2, PGAP3, PGAP4, PGS1, PHOSPHO1, PI4K2A, PI4K2B, PI4KA, PI4KB, PIGA, PIGB, PIGC, PIGF, PIGG, PIGH, PIGK, PIGL, PIGM, PIGN, PIGO, PIGP, PIGQ, PIGS, PIGT, PIGU, PIGV, PIGW, PIGX, PIGY, PIGZ, PIK3C2A, PIK3C2B, PIK3C2G, PIK3C3, PIK3CA, PIK3CB, PIK3CD, PIK3CG, PIK3R1, PIK3R2, PIK3R3, PIK3R4, PIK3R5, PIK3R6, PIKFYVE, PIP4K2A, PIP4K2B, PIP4K2C, PIP5K1A, PIP5K1B, PIP5K1C, PISD, PITPNM1, PITPNM2, PITPNM3, PLA2G10, PLA2G12A, PLA2G15, PLA2G1B, PLA2G2A, PLA2G2D, PLA2G2E, PLA2G2F, PLA2G4A, PLA2G4B, PLA2G4C, PLA2G4D, PLA2G5, PLA2G6, PLCE1, PLCG2, PLD1, PLD2, PLD6, PLEKHA1, PLEKHA2, PLEKHA3, PLEKHA4, PLEKHA8, PLIN5, PLSCR1, PLSCR3, PNPLA2, PNPLA3, PTDSS1, PTDSS2, PTEN, PTPMT1, PTPN13, PYURF, RAB14, RAB38, RAB4A, RAB5A, RGN, RUFY1, SACM1L, SBF1, SCARB1, SELENOI, SH3YL1, SIK1, SLC27A1, SLC44A1, SLC44A2, SLC44A3, SLC44A4, SLC44A5, SREBF1, STARD10, STARD7, SYNJ1, SYNJ2, TAMM41, THRSP, TPTE2, VAC14
